Source: Rummagene, which extracts columns of genes from supplementary tables. Genes are given as human symbols even where the study used another organism, and not in the table's order.

Genes (21): AMDHD1, ARHGEF39, BDKRB1, COL13A1, DMBT1, FRY, GDF15, GLRX, HOXB5, IFI44, LOXL3, MIA, OASL, P4HA2, PLAUR, RAB27B, SERPINE2, SH2D1B, TMEM169, TMEM171, XYLB
Column: 1471-2164-15-139.nxml--Gene
Caption: expression is more than 1.4 fold decreased in all analyzed aneuploids (Figure 4, Table **2**)  List of consistently up- and downregulated transcripts (cut off 1.4 fold change)PLAURRAB27BP4HA2FRYBDKRB1HOXB5GDF15OASLSERPINE2IFI44AMDHD1TMEM171GLRXTMEM169DMBT1COL13A1SH2D1BMIAXYLBLOXL3MYB/NFIB fusionEEPDARHGEF39

Paper: PMC3932016
